Paper: PMC10871261
Source: Rummagene, which extracts columns of genes from supplementary tables. Genes are given as human symbols even where the study used another organism, and not in the table's order.

Column: media-1.pdf-1-Gene
Genes (11): BMI1 CDKN2C CDKN1B HBB CDKN2B CDKN1A HBE1 HBZ HMGCR HMGCS1 CDKN2D
